Paper: PMC10900620
Source: Rummagene, which extracts columns of genes from supplementary tables. Genes are given as human symbols even where the study used another organism, and not in the table's order.

Column: 13567_2024_Article_1266.nxml-Table_1-Exposed_to
Genes (9): SOX9 IL18 PCNA CGA CXCL10 EPCAM MIF LYZ IL5
